Paper: PMC8477535 (part 9 of 25)
Gene lists read by software from the paper's tables and supplementary files (Rummagene). Names were converted to human gene symbols, whatever the organism studied; row order is not kept.

Column: 12943_2021_1419_MOESM18_ESM.xlsx-C2_EC-1-Unnamed_0; 12943_2021_1419_MOESM18_ESM.xlsx-C2_EC-1-Gene
Caption: (Fig. S6A-B, Table S16). Despite complete clinical clearance, general decreases in inflammatory mediators (Tables S**17**)  Additional file 18: Table S17
Genes (504): A2M, ABCC4, ABLIM1, ACAP2, ACKR1, ACTG1, ACTN1, ACTR1A, ADAM15, ADAMTS1, ADAMTS4, ADAR, ADM5, AFF1, AGRN, AK3, ANP32B, ANXA1, ANXA11, ANXA2, APLNR, APOE, APOL1, APOL3, APP, AQP1, AQP3, AREG, ARF5, ARHGDIA, ARHGDIB, ARL6IP1, ARL6IP4, ARPC3, ARPP19, ATF3, ATP5F1E, ATP5ME, ATP5MK, B2M, BACE2, BAG3, BCAP31, BCR, BMPR2, BMX, BNIP2, BST2, C11orf58, C1QBP, C1QTNF1, C1R, C5orf24, C7, CAPNS1, CASP1, CAVIN2, CCDC50, CCDC69, CCDC85B, CCL14, CCL2, CCN2, CD47, CD74, CD81, CD93, CD99, CDKN1A, CEBPZ, CFB, CFH, CFI, CFLAR, CHMP5, CIMAP1B, CITED2, CKS2, CLDN15, CLDN5, CLEC14A, CLEC3B, CLSTN3, CLU, CMIP, CMPK2, CNIH1, CNN3, COL15A1, COL18A1, COX5B, COX7A1, COX7C, CPD, CPXM2, CRIM1, CRIP1, CSF2RB, CSNK2B, CSRP2, CST3, CTDSP2, CTHRC1, CTNNA1, CTSB, CTSH, CTSS, CXCL11, CXCL14, CYTH1, DDX18, DDX60, DDX60L, DEPP1, DHX58, DIPK2B, DMKN, DNAJA1, DNAJB1, DNAJC10, DNAJC8, DOC2B, DOCK9, DPP7, DPYSL2, DSC3, DSG1, DTX3L, DUSP1, DYNLL1, DYNLT1, ECE1, EDN1, EEF1A1, EEF1B2, EEF1G, EEF2, EFNA1, EHD4, EIF2AK2, EIF2S2, ELOVL7, EMC3, ENG, EPAS1, EPSTI1, ERAP2, ERLEC1, ERRFI1, ETS2, EVA1C, FAM107A, FAM204A, FBXO7, FCGRT, FILIP1L, FKBP1A, FLI1, FLNA, FOS, FSTL1, FTH1, FXYD3, FZD4, G0S2, GADD45B, GADD45GIP1, GALNT18, GBP1, GBP2, GBP4, GBP5, GIMAP4, GIMAP6, GIMAP7, GIMAP8, GLA, GNAI2, GNAQ, GNG5, GNS, GRINA, GRN, GSDMD, GSTK1, GTF3A, GUK1, H4C3, HAPLN3, HBEGF, HEG1, HELZ2, HERC1, HERC2, HERC5, HERC6, HES1, HHEX, HLA-A, HLA-B, HLA-C, HLA-DMA, HLA-DMB, HLA-DPA1, HLA-DPB1, HLA-DQA1, HLA-DQA2, HLA-DQB1, HLA-DRA, HLA-DRB1, HLA-DRB5, HLA-F, HMGN1, HNRNPK, HOXB7, HSBP1, HSF1, HSP90AA1, HSP90AB1, HSPA1A, HSPA1B, HSPB1, HSPD1, HSPE1, HSPG2, HSPH1, ICAM1, ICAM2, IDS, IER2, IER3, IFI27, IFI35, IFI44, IFI44L, IFI6, IFIH1, IFIT1, IFIT2, IFIT3, IFIT5, IFITM1, IFITM3, IFNAR1, IGFBP4, IGFBP7, IL6, IL6ST, IMP3, IPO11, IRF1, IRF7, ISCU, ISG15, ISG20, ITGA3, ITGB1, ITGB4, ITM2B, JUN, JUNB, KCTD12, KLF5, KLF6, KRT1, KRT10, KRT14, KRT2, KRT5, KRTDAP, LAMB1, LAMB2, LAMC1, LAP3, LGALS7, LGALS7B, LGALS9, LIFR, LPCAT2, LRRC1, LY6D, LY6E, MACF1, MAFF, MANSC1, MAP1LC3B, MATN2, MCUB, MDK, MEOX2, METTL9, MGLL, MGP, MMRN1, MMRN2, MRPL57, MRTFB, MTLN, MTUS1, MX1, MX2, MYC, MYH9, MYL12A, MYL12B, MYOF, N4BP1, NAPA, NCK1, NCOA7, NDFIP1, NDUFA1, NDUFA3, NDUFB1, NDUFC1, NECTIN2, NFE2L1, NFKBID, NMI, NNMT, NOSTRIN, NPDC1, NR1D1, NR4A1, NR4A2, NT5E, NTAN1, NUCB1, OAS1, OAS2, OAS3, OASL, OPTN, OSMR, PALMD, PAM, PARP12, PARP14, PARP4, PARP9, PDE4B, PDGFB, PDIA3, PDK4, PDLIM1, PDLIM3, PDLIM4, PDLIM5, PECAM1, PEF1, PER1, PET100, PFKP, PFN1, PGLS, PHF11, PIK3C2A, PLAAT4, PLEC, PLK2, PLSCR1, PLSCR4, PML, PNPLA2, PNRC1, POLR2I, POMP, PON2, PPP1R10, PPP1R15A, PRCP, PRMT1, PRR13, PRSS23, PSIP1, PSMA6, PSMB10, PSMB6, PSMB8, PSMB9, PSME1, PSME2, PTMS, PXDN, PYURF, RAB4A, RACK1, RAI14, RAMP3, RANBP1, RAP1B, RBCK1, RBMS2, RCAN1, RCN1, RELL1, RGS16, RHOB, RIGI, RNF10, RNF145, RNF213, ROMO1, RRAGA, RSAD2, RSRP1, S100A14, S100A2, S100A6, S100A7, S100A8, S100A9, S1PR1, SAMD9, SAMD9L, SAMHD1, SCARB2, SEC14L1, SEC62, SELE, SELENOM, SELENOS, SELP, SEM1, SERP1, SERPING1, SFN, SH3BGRL2, SHFL, SHISA5, SHOC2, SIL1, SIRPA, SLC15A3, SLC39A1, SLC40A1, SLCO2A1, SLFN5, SLIRP, SMCHD1, SNAI1, SNCA, SNRPG, SOCS2, SON, SP100, SP110, SPARCL1, SPATS2L, SPCS3, SPTLC2, SRSF5, STAT1, STAT2, STK17A, STOM, SURF4, SYNE2, SYNGR2, TACC1, TAGLN2, TAP1, TAPBP, TCN2, TFG, TGFBR2, TGM2, THBD, THBS1, TLL1, TMCC3, TMEM140, TMEM160, TMEM165, TMEM258, TMOD3, TMSB10, TNFAIP3, TNFRSF1A, TNFSF10, TOMM5, TPT1, TRAPPC1, TRIM22, TRIM56, TSC22D3, TSPAN3, TXNIP, TYMP, UBD, UBE2L6, UQCR10, UQCRFS1, USP18, VTI1B, VWF, WARS1, WASHC1, WDFY1, XAF1, YPEL5, ZFP36, ZNF385D, ZNFX1

Column: 12943_2021_1419_MOESM18_ESM.xlsx-C3_FB-2-Unnamed_0; 12943_2021_1419_MOESM18_ESM.xlsx-C3_FB-2-Gene
Caption: (Fig. S6A-B, Table S16). Despite complete clinical clearance, general decreases in inflammatory mediators (Tables S**17**)  Additional file 18: Table S17
Genes (525): ABI3BP, ABL2, ABLIM1, ACKR3, ACTG1, ADAM9, ADAMTS5, ADM, ADRM1, AGAP1, AHNAK2, AK3, AKR1C1, AKR1C2, ALDOA, ANGPTL2, ANK2, ANKRD28, ANPEP, ANXA1, ANXA11, ANXA2, ANXA4, ANXA5, ANXA7, AOX1, APBB1IP, APCDD1, APOD, APOE, AQP1, ARHGDIA, ARID5B, ARL2, ARL6IP1, ARPC2, ATF3, ATP2B4, ATP5F1E, ATP5ME, ATP5MJ, ATP5MK, AUP1, AXL, B2M, BAG2, BASP1, BGN, BSG, BZW1, C12orf57, C1QBP, C1QTNF3, C1R, C1S, C1orf21, CA12, CAB39L, CALM1, CAMK1D, CAMK2D, CAPG, CAPN2, CAV1, CAV2, CAVIN3, CCDC146, CCDC85B, CCN1, CCN2, CCND1, CCT5, CD109, CD151, CD248, CD44, CD47, CD55, CD68, CD70, CDA, CDH13, CDIPT, CDKN1A, CEBPD, CERCAM, CFB, CFD, CFL1, CHMP4B, CILP, CIMAP1B, CLEC11A, CLIC1, CLIP1, CLTB, CLU, CMSS1, CNN3, CNOT8, COL12A1, COL14A1, COL15A1, COL17A1, COL18A1, COL1A1, COL1A2, COL3A1, COL6A3, COL8A1, COMP, COX5B, COX7A1, CPZ, CRAT, CRIP1, CRIP2, CRISPLD2, CRLF1, CRTAC1, CSNK2B, CST3, CTHRC1, CTNNA1, CTSA, CTSB, CTSF, CTSL, CTSS, CTTN, CXCL14, CYP7B1, DBN1, DDX21, DEFB1, DEK, DKK1, DKK2, DKK3, DLGAP4, DMKN, DNAJB1, DPP4, DPP7, DPT, DSC3, DSG1, DSP, DSTN, DTX3L, DYNC1H1, DYNLT1, DYNLT3, ECM1, EDEM2, EEF1A1, EEF1G, EEF2, EIF2AK2, EIF4G1, EIF4G2, EIF5A, EMD, EMP1, EMP3, ENO1, ENTPD1, EPSTI1, ERGIC1, ERRFI1, ESYT2, F3, FAP, FAU, FBN1, FGF7, FGFR1, FHL1, FHL2, FIBIN, FLNA, FLOT1, FMOD, FOS, FOSB, FSTL1, FTL, FXYD5, GADD45GIP1, GALNT13, GALNT15, GAPDH, GAS7, GBE1, GEM, GFPT2, GLIPR1, GLIPR2, GLUD1, GNG5, GPX3, GPX4, GRN, GSN, GSTM5, GUK1, HAS2, HDAC9, HERC6, HES1, HEXB, HEXIM1, HIF1A, HLA-A, HLA-B, HLA-C, HLA-E, HM13, HMGN2, HNRNPAB, HPGD, HSD3B7, HSP90AA1, HSP90AB1, HSPA1A, HSPA1B, HSPB1, HSPB2, HSPH1, HTATIP2, HTRA3, ID1, ID2, ID3, IER2, IER3, IER3IP1, IFI27, IFI35, IFI44L, IFI6, IFIT1, IFIT3, IFITM1, IFITM3, IGFBP4, IGFBP6, IL32, IPO5, IQGAP1, IRF7, ISG15, ISLR, ITGA5, ITGAV, ITGB5, ITGBL1, ITIH5, ITM2B, ITM2C, JAGN1, JUN, JUNB, KLF6, KRT1, KRT10, KRT14, KRT15, KRT2, KRT5, KRTDAP, LAMA2, LAMC1, LAP3, LDB2, LDHA, LGALS3BP, LGALS7, LGALS7B, LIMA1, LMCD1, LMNA, LRP1, LRRC32, LRRC59, LTBP2, LUM, LY6D, LY6E, MAFB, MAP1A, MAP1B, MARCKS, MATN4, MCUB, MEDAG, MFAP2, MFAP5, MFGE8, MGLL, MGST1, MMP3, MRPL41, MRPL52, MRPL54, MT1E, MT1M, MT2A, MTLN, MVP, MX1, MX2, MXRA8, MYADM, MYL9, MYOF, NAAA, NACA, NAMPT, NAV1, NCOR2, NDFIP1, NDUFA1, NDUFA11, NDUFA13, NDUFA3, NDUFB1, NEDD8, NNMT, NR4A1, NT5C, NT5E, OAS1, OGDH, OLFM2, OPTN, OSBPL8, P4HA3, P4HB, PAM, PAMR1, PARP9, PARVA, PCOLCE2, PDCD5, PDE4D, PDE4DIP, PDGFRA, PDK4, PDLIM1, PDLIM4, PDPN, PEA15, PENK, PER3, PET100, PFDN5, PFN1, PGAM1, PGRMC1, PI16, PIGT, PKM, PLA2G2A, PLBD1, PLEC, PLIN3, PLK2, PLP2, PLPP1, PLS3, PLSCR1, POSTN, PPDPF, PPP1R15A, PRELP, PRG4, PROCR, PRSS23, PSME1, PSME2, PTGDS, PTGES, PTGIS, PTX3, RAB32, RAB7A, RACK1, RAD23A, RAMP2, RAN, RARRES2, RASD1, RBMS1, RCN1, RGCC, RGS16, RHOB, RNASEK, RNF10, RNF130, ROMO1, RRAGA, RSAD2, RSRP1, RUNX1, S100A10, S100A11, S100A14, S100A2, S100A3, S100A4, S100A6, S100A7, S100A8, S100A9, SAMHD1, SAT1, SCCPDH, SDCBP, SDHD, SEC61G, SEL1L, SELENOS, SEMA3C, SERF2, SERPINE2, SERPING1, SERPINH1, SETD7, SFN, SFRP2, SFRP4, SGK1, SH3BGRL3, SHFL, SHISA5, SLC2A3, SLC39A14, SLFN5, SLIRP, SLIT3, SMIM12, SMIM14, SNAI1, SNRPD1, SNRPF, SNRPG, SNX7, SNX9, SOD2, SP100, SPARC, SPOCK1, SPON2, SPTAN1, SRPX, SRPX2, SRSF5, SSC5D, STAT1, STAT2, STEAP4, STMN2, SVIL, TAGLN2, TCF4, TFG, TGFBR2, TGFBR3, THBS1, THBS2, THY1, TIMP1, TIMP3, TMBIM4, TMBIM6, TMCO1, TMEM109, TMEM120A, TMEM160, TMEM165, TMEM176B, TMEM258, TMSB10, TMSB4X, TNC, TNFRSF11B, TNFRSF12A, TNFRSF1A, TNXB, TPM4, TPT1, TUBA1C, TUBB4B, TUBB6, TUSC3, TWIST2, TXNIP, TYMP, U2AF1, UAP1, UBE2A, UBE2I, UBE2L6, UBL5, UGDH, UGP2, UQCRFS1, VAT1, VCAN, VCL, VDAC1, VGLL3, WARS1, WDR1, WIF1, WIPI1, XBP1, YBX1, YWHAE, YWHAQ, ZFP36L2, ZPR1, ZYX

Column: 12943_2021_1419_MOESM18_ESM.xlsx-C4_FB-3-Unnamed_0; 12943_2021_1419_MOESM18_ESM.xlsx-C4_FB-3-Gene
Caption: (Fig. S6A-B, Table S16). Despite complete clinical clearance, general decreases in inflammatory mediators (Tables S**17**)  Additional file 18: Table S17
Genes (382): ABL1, ABLIM1, ACADVL, ACKR3, ADAMTS2, ADAR, ADI1, AHNAK, AHNAK2, AKR1C1, AKR1C2, ALDOA, ANGPTL1, ANGPTL2, ANK2, ANKRD28, ANXA11, ANXA2, ANXA5, AOX1, APOE, APOL6, AQP1, AQP3, ARID5B, ARL6IP1, ATP5F1E, ATP5ME, ATP5MK, AXL, B2M, BAG2, BASP1, BIN1, BST2, C11orf96, C15orf61, C1QBP, C1QTNF3, C1R, C1S, C1orf21, CALU, CAPG, CAPN2, CAVIN3, CCDC85B, CCN2, CCN5, CD151, CD248, CD34, CD47, CD55, CD68, CD9, CD99, CDH13, CEBPD, CERCAM, CFB, CFD, CHRDL1, CILP, CIMAP1B, CLEC3B, CLIC1, CLU, CNN3, CNOT8, COL12A1, COL14A1, COL16A1, COL1A1, COL3A1, COL4A1, COL5A1, COL5A2, COL6A1, COL6A2, COL6A3, COMP, COMT, COPS9, COX7A1, CPXM1, CREB3L1, CRIP1, CRISPLD2, CSNK2B, CST3, CTHRC1, CTSA, CTSB, CTSF, CTSK, CTSL, CXCL12, CYBRD1, DBN1, DKK3, DMKN, DNAJB1, DPEP1, DPP7, DPT, DSC3, DSG1, DSP, DSTN, DYNC1H1, DYNLT1, ECM1, EDNRB, EEF1G, EFEMP1, EIF2AK2, EIF2S2, EMP1, EMP3, ENO1, EPSTI1, ERLEC1, ERRFI1, F3, FBLN2, FBN1, FGF7, FGFR1, FHL1, FILIP1L, FLNA, FN1, FSTL1, FTH1, GADD45GIP1, GALNT15, GAS1, GEM, GLRX, GLT8D1, GLUD1, GPX4, GRN, GSN, GUK1, GYPC, H4C3, HAS2, HEG1, HEXB, HIF1A, HLA-A, HLA-B, HLA-C, HLA-E, HM13, HSD3B7, HSP90AA1, HSP90AB1, HSPA1A, HSPA1B, HSPH1, ID2, ID4, IFI27, IFI35, IFI44L, IFI6, IFIT1, IFIT3, IFITM1, IFITM3, IGF1, IGFBP4, IGFBP5, IGFBP6, IGFBP7, IQGAP1, IRF7, ISG15, ISLR, ITGA5, ITGB5, ITGBL1, ITM2B, KLF6, KLF9, KRT1, KRT10, KRT14, KRT2, KRT5, KRTDAP, LAMA2, LAMC1, LAP3, LDHA, LGALS3BP, LGALS7, LGALS7B, LGR4, LHFPL2, LIMA1, LMCD1, LMNA, LRP1, LTBP2, LY6D, LY6E, MARCHF5, MCUB, MEDAG, MFAP4, MFAP5, MFGE8, MGST1, MME, MMP2, MPG, MPZL1, MRGPRF, MRPL41, MRPS6, MT1E, MT1M, MT1X, MT2A, MX1, MX2, MYADM, MYH9, MYOF, NAAA, NDUFA1, NDUFA3, NDUFB1, NECTIN2, NID1, NNMT, NR4A1, NT5E, OAS1, OSBPL8, OST4, PAM, PAMR1, PARP9, PCOLCE2, PDCD6, PDE4D, PDGFRB, PDGFRL, PDLIM4, PDPN, PER1, PERP, PET100, PFN1, PGLS, PGRMC1, PIGT, PLA2G2A, PLAC9, PLBD1, PLD3, PLPP1, PLSCR1, PLTP, POLR2L, POSTN, PPIC, PRELP, PRG4, PROCR, PRSS23, PTGDS, PTGES, PTGIS, RAB7A, RAMP2, RCN1, RDH14, RGS16, RHOB, RNF19A, RNF213, ROMO1, RPN1, RRAGA, RSAD2, S100A10, S100A11, S100A14, S100A2, S100A4, S100A6, S100A8, S100A9, SARAF, SASH1, SAT1, SCARA3, SCARA5, SCCPDH, SDCBP, SELENOS, SEMA3C, SERF2, SERPINF1, SERPING1, SFN, SFRP1, SFRP4, SH3BGRL3, SHISA5, SLC39A14, SLFN5, SLIRP, SLIT3, SLPI, SMARCB1, SMIM14, SNX21, SNX9, SOD2, SP100, SPARC, SPOCK1, SPON2, SPPL2A, SPTAN1, SRPX, STAT1, STAT2, STEAP4, STOM, TAGLN2, TCTN1, TFG, TGFBR2, TGFBR3, THBS2, THY1, TIMP1, TIMP3, TMEM100, TMEM147, TMEM160, TMEM165, TMEM176B, TMEM258, TMSB10, TMSB4X, TNFRSF12A, TNFSF10, TNXB, TPM4, TSC22D3, TSPAN3, TUBA1A, TUBA1C, TUBB6, TUSC3, TWIST2, TYMP, UAP1, UBE2L6, UGDH, UGP2, UQCRFS1, VASN, VCAN, VDAC1, VPS13C, WIPI1, XAF1, XBP1, YBX1, ZFP36, ZFP36L2, ZNFX1

Column: 12943_2021_1419_MOESM18_ESM.xlsx-C5_FB-4-Unnamed_0; 12943_2021_1419_MOESM18_ESM.xlsx-C5_FB-4-Gene
Caption: (Fig. S6A-B, Table S16). Despite complete clinical clearance, general decreases in inflammatory mediators (Tables S**17**)  Additional file 18: Table S17
Genes (502): ABL1, ABL2, ACTR1A, ADAMDEC1, ADAMTS2, ADAR, ADH1B, AEBP1, AGPAT2, AHR, AK3, ALDOA, ANK2, ANKRD28, ANO6, ANPEP, ANXA1, ANXA11, ANXA2, ANXA5, APOE, APOL1, APOL6, ARF1, ARF4, ARHGDIA, ARL6IP1, ARPC3, ARRDC3, ATG3, ATP1B3, ATP2A2, ATP5F1E, ATP5ME, ATP5MF, ATP5MK, AUP1, AXL, B2M, BASP1, BGN, BIRC3, BMP1, BOLA3, BSG, BST2, BZW1, C12orf75, C1QBP, C1R, C1S, C5orf24, CA8, CALU, CAPG, CAPN2, CAV2, CCDC85B, CCN5, CD44, CD47, CD58, CD63, CD68, CD74, CD9, CDH11, CDH13, CDKN1A, CEBPD, CERS2, CFB, CFL1, CFLAR, CHMP4B, CHST12, CILP, CIMAP1B, CLMP, CLTC, CLU, CNN3, COL12A1, COL14A1, COL15A1, COL18A1, COL1A1, COL1A2, COL3A1, COL4A1, COL4A2, COL5A1, COL5A2, COL5A3, COL6A1, COL6A2, COL6A3, COL6A6, COMP, COPE, COPS8, COPS9, COX5A, COX7A1, CRABP1, CRIP1, CRIP2, CRISPLD2, CRLF1, CSGALNACT1, CST3, CTHRC1, CTSA, CTSB, CTSF, CTSK, CTSL, CTSS, CTSZ, CXCL14, CYB5A, CYC1, CYP7B1, CYSTM1, DDIT4, DDOST, DEK, DEPP1, DIAPH2, DMKN, DNAJB1, DNAJC15, DPP7, DPT, DSG1, DSP, DSTN, DYNC1H1, DYNLT3, ECM1, EDNRA, EEF1A1, EEF1G, EFEMP2, EIF2AK2, EIF2S2, EIF4G1, EIF5A, EMC3, EMD, EMP1, EMP3, ENO1, EPSTI1, ERLEC1, ERP44, F2R, FAM107A, FAP, FAT1, FBLN2, FBLN5, FBN1, FCMR, FGFR1, FHL1, FKBP10, FKBP11, FKBP9, FLNA, FLOT1, FMOD, FSTL1, FSTL3, FTH1, FYRD1, GADD45GIP1, GALNT15, GAS7, GBP1, GFPT2, GGT5, GLUD1, GNG10, GPR176, GPX4, GPX8, GRN, GUCY1A1, GYPC, HELZ2, HERC6, HEXB, HIF1A, HLA-A, HLA-B, HLA-C, HLA-E, HLA-F, HM13, HMCN1, HNRNPK, HSP90AA1, HSPA1A, HSPA1B, HSPB1, HTATIP2, HTRA1, HTRA3, IER2, IER3IP1, IFI27, IFI35, IFI44, IFI44L, IFI6, IFIT1, IFIT3, IFITM1, IFITM3, IFT57, IGFBP5, IGFBP6, IGFBP7, IL1R1, IL32, IL4I1, IL6ST, INHBA, IRF7, ISG15, ISG20, ISLR, ITGAV, ITGB1, ITGB5, ITGBL1, ITM2B, JADE1, JAK1, KDELR2, KDELR3, KLF6, KRT1, KRT10, KRT14, KRT2, KRT5, LAMA2, LAMB1, LAMC1, LAP3, LDHA, LGALS1, LGALS3BP, LGALS7, LGALS7B, LGALS9, LGMN, LMNA, LOXL2, LPL, LRRC15, LRRC59, LTBP1, LTBP2, LUM, LY6D, LY6E, MAN1A1, MASP1, MEDAG, MFAP5, MFGE8, MGLL, MGST1, MGST3, MME, MMP19, MORF4L2, MOXD1, MPZL1, MRC2, MRGPRF, MRPL36, MRPL41, MRPL52, MT1E, MT1M, MT1X, MT2A, MTLN, MVP, MX1, MX2, MYADM, MYDGF, MYL12A, MYO1D, MYOF, NAAA, NDUFA1, NDUFA3, NDUFAF2, NDUFB1, NDUFB2, NDUFB4, NDUFV2, NECTIN2, NFATC2, NICOL1, NNMT, NPC2, NRCAM, NREP, NT5E, OAS1, OAS2, OAS3, OASL, OPTN, P4HB, PAK2, PAM, PARP14, PARP9, PCOLCE, PDCD5, PDCD6, PDE4D, PDGFRA, PDGFRB, PDIA3, PDLIM4, PDPN, PENK, PFN1, PGK1, PGLS, PGRMC1, PKM, PLEC, PLOD3, PLPP1, PLSCR1, PMP22, PPA1, PPIB, PPIC, PRELP, PRSS23, PSMA7, PSMB8, PSMB9, PSME1, PSME2, PTGDS, PTGES, PTGS1, PTPRE, PXDN, RAB31, RAB7A, RAN, RAP1B, RARRES2, RBMS1, RCN1, RCN3, RETREG1, RGCC, RGS16, RHOB, RNF115, RNF130, RNF213, ROMO1, RPN1, RRAGA, RRBP1, RSAD2, S100A10, S100A11, S100A13, S100A14, S100A2, S100A3, S100A4, S100A6, S100A8, S100A9, SAMHD1, SAT1, SCARB2, SDF2L1, SEC61G, SEC62, SELENOM, SELENOS, SEM1, SEMA3C, SERF2, SERP1, SERPINE2, SERPINF1, SERPING1, SFN, SFRP2, SH3BGRL3, SH3GLB1, SHFL, SHISA5, SLC16A3, SLC39A1, SLC39A14, SLFN5, SLIRP, SMARCB1, SMIM3, SNRPG, SNX9, SOD2, SP100, SPARC, SPATS2L, SPHK1, SPON1, SPPL2A, SPTBN1, SRP19, SRPX, SRPX2, SSR3, STAT1, STAT3, STC2, STEAP1, STEAP2, STEAP4, STMN1, STMN2, SURF4, SYAP1, TAGLN2, TAP1, TAPBP, TFG, THBS2, THY1, TIMP1, TMED2, TMED9, TMEM123, TMEM165, TMEM176A, TMEM176B, TMEM208, TMEM50A, TMSB10, TMSB4X, TMX1, TNC, TNFRSF12A, TNIP1, TNXB, TOMM5, TPI1, TPM4, TPT1, TRABD2A, TSC22D3, TUBA1C, TUBB2A, TUBB6, TUSC3, TWIST2, TXNDC15, TYMP, UBE2L6, UBL5, UGDH, UQCRFS1, UQCRQ, VCAM1, VCL, VDAC1, VMP1, VPS13C, WARS1, WIF1, WIPI1, WNT5A, XAF1, XBP1, YBX1, YIF1A, YIPF3, YWHAB, YWHAQ, ZDHHC9, ZFHX3, ZNFX1

Column: 12943_2021_1419_MOESM18_ESM.xlsx-C6_MP-1-Unnamed_0; 12943_2021_1419_MOESM18_ESM.xlsx-C6_MP-1-Gene
Caption: (Fig. S6A-B, Table S16). Despite complete clinical clearance, general decreases in inflammatory mediators (Tables S**17**)  Additional file 18: Table S17
Genes (476): ABI1, ABRACL, ACADVL, ACP2, ADA2, ADAM15, ADAMTSL4, ADAP2, ADAR, ADGRE5, ADIPOR1, ADIRF, AHNAK, ALDH1A1, ALKBH5, ALOX5, ANPEP, ANXA1, ANXA11, ANXA2, ANXA4, ANXA5, AP1B1, AP2A2, AP2M1, APH1A, APOC1, APOL6, ARF6, ARHGAP18, ARHGAP27, ARHGAP30, ARHGDIA, ARHGDIB, ARLN, ARPC2, ARPC3, ARPP19, ARRB2, ASAP1, ATF3, ATOX1, ATP5F1E, ATP5ME, ATP5MJ, ATP5MK, ATP6V0E1, ATP6V1B2, ATP6V1F, ATRX, AXL, B2M, BAG3, BCAT1, BLVRA, BMP2K, BRI3, BST2, C19orf33, C1QB, C1QC, CALHM2, CALM1, CALM3, CAMK1D, CAP1, CAPN2, CAPNS1, CARM1, CAST, CAVIN3, CCDC88A, CCL18, CCL2, CCL4, CCR1, CD163, CD36, CD37, CD44, CD68, CD99, CDKN1A, CEBPD, CFD, CFL1, CIAO2A, CIMAP1B, CLIC1, CLTC, COMT, CORO1C, COTL1, COX5B, CSK, CST3, CSTB, CTSB, CTSD, CTSZ, CUL4A, CXCL14, CXXC5, CYRIB, CYSTM1, CYTH1, DBI, DDAH2, DEK, DENND4C, DHRS9, DMKN, DNAJB1, DNAJC8, DNASE1L1, DNM1, DOK2, DPYSL2, DRAP1, DSC3, DSG1, DSP, DTX3L, DUSP1, DYNLT1, EEF1A1, EEF1B2, EEF1G, EFHD2, EHD4, EIF1, EIF2AK2, EIF2AK4, EIF2S2, EIF4G1, EMILIN2, EMP1, EMP3, ENO1, EPN1, EPSTI1, EZR, FABP3, FABP5, FAM91A1, FCGR3A, FEM1B, FGL2, FILIP1L, FKBP15, FKBP5, FKBP8, FLNA, FOS, FOXP1, FPR3, FTH1, FTL, GADD45B, GADD45GIP1, GAS7, GDF15, GIMAP4, GLIPR2, GLUL, GNAI2, GNAS, GNB1, GNB2, GNG5, GPNMB, GPSM3, GRB2, GRK3, GRN, GSN, GSTO1, GUK1, HAVCR2, HBEGF, HCFC1R1, HCK, HEXB, HLA-A, HLA-B, HLA-C, HLA-DQA2, HLA-F, HMOX1, HOPX, HPCAL1, HSP90AA1, HSP90AB1, HSPA1A, HSPA1B, HSPA6, HSPB1, HSPD1, HSPH1, HTATIP2, ICAM2, IDH1, IER3, IFI27, IFI35, IFI44, IFI44L, IFI6, IFIH1, IFIT1, IFIT2, IFIT3, IFITM2, IFITM3, IL10RA, ILK, INF2, IQGAP1, IQGAP2, IRF1, IRF7, ISG15, JOSD2, JUN, KCTD12, KLC1, KLF2, KLF6, KRT1, KRT10, KRT14, KRT15, KRT2, KRT5, KRTDAP, LAIR1, LAP3, LCP1, LGALS1, LGALS3BP, LGALS7, LGALS7B, LGALS9, LHFPL2, LILRB4, LMNA, LRP1, LRRFIP1, LY6D, LY6E, LY96, LYVE1, MACROH2A1, MAFB, MARCO, MBP, ME2, MGLL, MORF4L1, MPP1, MSN, MSR1, MTSS1, MVP, MX1, MX2, MYADM, MYH9, MYL12A, MYL6, MYO1C, MYO1F, MYO1G, MYO5A, NARS1, NCKAP1L, NDFIP1, NDUFA1, NDUFA3, NDUFA5, NDUFB1, NDUFB2, NDUFB3, NDUFB7, NDUFV2, NEURL2, NFE2L1, NIBAN2, NICOL1, NMI, NPL, NR1H3, NR4A2, NTAN1, OAS1, OAS2, OAS3, OGDH, OGFR, PAK1, PAK2, PAPSS2, PARP12, PARP9, PARVB, PDK4, PEA15, PECAM1, PEPD, PERP, PET100, PFKP, PFN1, PHPT1, PIK3R5, PKM, PLD3, PLEC, PLEK, PLEKHO2, PLSCR1, PLTP, PNRC1, POMP, POU2F2, PPP1R15A, PPP1R9B, PPP6R1, PSMB2, PSMB9, PSME1, PSME2, PSTPIP1, PTAFR, PTMS, PTPN6, PTTG1IP, RAB31, RAC1, RAD23A, RAP1A, RAP1B, RAP2B, RBPJ, RBX1, RCN3, RGCC, RGL1, RGS10, RGS19, RHEB, RHOA, RHOG, RIN3, RNASEK, RNASET2, RNF130, RNF181, RNF213, RNH1, ROMO1, RSAD2, RSRP1, RWDD1, S100A10, S100A11, S100A14, S100A16, S100A4, S100A6, S100A7, S100A8, S100A9, S1PR1, SAMD9, SAMD9L, SAMHD1, SAT1, SDCBP, SEC61G, SELENOF, SELENOP, SEM1, SEPTIN11, SEPTIN9, SERF2, SERPINB5, SERPINF1, SERPING1, SFN, SFXN3, SGMS2, SH3BGRL, SH3BGRL3, SH3BP2, SH3GLB1, SHISA5, SIGLEC1, SIRPA, SLC25A24, SLC31A2, SLC40A1, SLC7A8, SLCO2B1, SLFN5, SLIRP, SMIM3, SNAP29, SNRPF, SNX8, SNX9, SPARC, SPI1, SPRED1, SPTAN1, SRP14, SRRM2, SSU72, STARD8, STAT1, STING1, STMP1, SUB1, SUMO3, TAGLN2, TALDO1, TCF25, TCIRG1, TCN2, TGFB1, THEMIS2, TIMD4, TIMP2, TLE5, TLN1, TMEM160, TMEM258, TMEM94, TMSB10, TMSB4X, TNFSF13B, TNS1, TPD52, TPM3, TPM4, TPT1, TRIM14, TSC22D3, TTC1, TTC7A, TTYH3, TUBB6, TXN, TXNIP, TXNRD1, TYMP, UBAC1, UBE2D2, UBE2L6, UBE2R2, UCP2, UQCC5, UQCR10, VAMP8, VAT1, VIM, VOPP1, VSIG4, WASF2, WIPF1, XAF1, YBX1, ZEB2, ZFAND5, ZFP36L2, ZNF385A

Column: 12943_2021_1419_MOESM18_ESM.xlsx-C7_TC-2-Unnamed_0; 12943_2021_1419_MOESM18_ESM.xlsx-C7_TC-2-Gene
Caption: (Fig. S6A-B, Table S16). Despite complete clinical clearance, general decreases in inflammatory mediators (Tables S**17**)  Additional file 18: Table S17
Genes (212): ACAP1, ACTB, AGPAT2, AHI1, AHNAK, ALDH3A1, ANXA11, ANXA2, ANXA6, APBB1IP, AQP3, AREG, ARF1, ARHGAP24, ARHGDIB, ARID5A, ARL6IP1, ARPC3, ATF3, ATP5F1A, ATP5F1E, CA12, CA2, CALML3, CAP1, CAPG, CAV1, CAVIN1, CCDC167, CD2, CD27, CD99, CDC42, CDKN1A, CHMP5, CKB, CLIC1, CMAS, COL17A1, CORO1A, COX5A, COX6C, COX7A2, CTLA4, CXADR, CXCL13, CXCL14, DMKN, DNAJB1, DOCK8, DPP7, DSC3, DSP, DST, EDF1, EEF1G, EFNA1, EID1, EIF2AK2, ELOB, EMD, ENO1, EPSTI1, FBXO7, FKBP5, FNBP1, FRMD4B, FXYD3, FXYD5, GADD45B, GIMAP4, GIMAP7, GMFG, GNG2, GPNMB, GPR171, GSDMD, GSTM3, GSTP1, GTSF1, GZMM, HACD1, HERC5, HLA-A, HLA-B, HLA-C, HLA-E, HOPX, HSP90AA1, HSP90AB1, HSPA1A, HSPA1B, HSPA2, HSPA4L, HSPB1, HSPH1, ICAM3, IFI44L, IFITM1, IRF6, IRF7, ISG15, ISG20, ITGB2, ITM2A, ITSN2, JUN, KIR3DL2, KLF5, KLF6, KRT1, KRT10, KRT14, KRT15, KRT2, KRT5, LDLRAD4, LGALS1, LGALS7, LGALS7B, LGALS9, LMNA, LRRFIP1, LSM2, LSP1, LTB, LY6D, LY6E, MBP, MFSD2A, MLF1, MRPL41, MX1, MYL12A, MYL12B, NDFIP1, NDUFA1, NDUFA3, NDUFV2, NFIB, NR4A1, NR4A2, OAS1, OAS2, OASL, PARK7, PBXIP1, PDE4D, PERP, PFN1, PGM2L1, PHGDH, PPIB, PSMB3, PSMC5, PSME1, PTPN7, PTPRC, RAC2, RGS10, RGS14, RHOG, RNF213, ROMO1, RPN1, RPN2, RSU1, S100A14, S100A2, S100A4, S100A6, SEC11C, SEM1, SEPTIN6, SETX, SFN, SFXN1, SH2D2A, SLA, SLC38A2, SLC75A1, SMARCA2, SNRPD1, SOX15, SPARC, SPOCK2, SRGN, SRI, SRRT, SRSF5, STAT1, STK17B, SYT8, TAGLN2, TBCA, TBCB, TFAP2C, TIGIT, TMSB10, TMSB4X, TP53AIP1, TPM3, TPT1, TRIM29, TSC22D3, TSHZ2, TSPAN2, UCP2, VIM, WIPF1, XAF1, YBX1

Column: 12943_2021_1419_MOESM18_ESM.xlsx-C8_MFB-1-Unnamed_0; 12943_2021_1419_MOESM18_ESM.xlsx-C8_MFB-1-Gene
Caption: (Fig. S6A-B, Table S16). Despite complete clinical clearance, general decreases in inflammatory mediators (Tables S**17**)  Additional file 18: Table S17
Genes (325): A2M, ACADVL, ADAR, ADIRF, AEBP1, AK3, ANP32B, ANXA1, ANXA11, ANXA6, APLP2, ARL6IP1, ARL6IP4, ARPC3, ATP5F1E, ATP5ME, ATP5MF, ATP5MJ, ATP5MK, B2M, BAG2, BBLN, BCAM, BGN, BSG, BST2, BTN3A2, C12orf75, C1QBP, C1QTNF1, C1R, C1S, CAP2, CAPN2, CASQ2, CAT, CAVIN3, CCDC3, CCDC85B, CCL2, CD151, CD81, CD99, CDKN1A, CHCHD10, CKB, CLU, CNN3, COL12A1, COL14A1, COL18A1, COL4A1, COL4A2, COL6A2, COMT, COPE, COPS7A, COX17, COX6C, COX7A1, COX7C, COXFA4, CPE, CRIP1, CSNK2B, CSPG4, CSRP1, CSRP2, CST3, CTDSP2, CTSA, CTSB, CXCL12, CXCL14, CYB5R3, CYSTM1, DEPP1, DKK3, DMKN, DNAJB1, DNAJC8, DPP7, DSC3, DSG1, DSP, DSTN, ECRG4, EEF1G, EFHD1, EIF2AK2, EIF3G, EIF4A3, EMD, EPAS1, EPN2, ERLEC1, ESAM, FHL1, FHL5, FKBP5, FLNA, FTH1, FXYD3, GADD45GIP1, GBP1, GBP2, GBP4, GLA, GOLPH3, GPI, GPX3, GSN, GUK1, H1-0, H4C3, HCFC1R1, HEXB, HLA-A, HLA-B, HLA-C, HLA-F, HRH2, HSP90AA1, HSP90AB1, HSPA1A, HSPA1B, HSPB1, HSPB6, HSPD1, HSPH1, ID4, IDS, IER3, IFI27, IFI35, IFI44L, IFI6, IFIT1, IFIT3, IFITM1, IFITM2, IFITM3, IGFBP4, IGFBP7, ILK, INF2, IRF1, ISCU, ISG15, ISLR, ITGB1BP1, ITIH3, ITM2B, JUN, KLC1, KLF2, KLF5, KRT1, KRT10, KRT14, KRT15, KRT2, KRT5, KRTDAP, LAMB2, LAMC1, LAP3, LDOC1, LGALS3BP, LGALS7, LGALS7B, LMOD1, LPP, LTBP1, LY6D, LY6E, MAF1, MAFF, MAP3K20, MAP7D3, MEF2C, MFAP4, MFGE8, MGLL, MGP, MRGPRF, MRPS15, MT1E, MT1M, MT1X, MT2A, MTLN, MX1, MYL12A, MYL9, NCBP2AS2, NDFIP1, NDRG2, NDUFA1, NDUFA3, NDUFB1, NDUFB7, NDUFC1, NET1, NNMT, NOTCH3, NPNT, NR2F2, NR4A1, NR4A2, NRIP2, NT5C, NT5C3B, NUCB1, OAS1, OAT, P4HB, PALLD, PARM1, PARP14, PARP9, PCBP2, PDGFRB, PDK4, PDLIM7, PERP, PET100, PFN1, PGAM2, PGLS, PLAC9, PLEKHA4, PLN, PLPP1, PLS3, PLSCR1, PNRC1, POLR2F, PPP1R14A, PPP1R15A, PPP3CC, PRELP, PSAP, PSMB8, PSMC1, PSMC3, PSME1, PSME2, PTP4A3, RAB4A, RAB7A, RCN1, RGS16, RHOB, RNASEK, RNF150, ROMO1, RRAGA, RSRP1, RWDD1, S100A14, S100A2, S100A4, S100A6, S100A7, S100A8, S100A9, SBSPON, SCPEP1, SDC2, SEC62, SELENOM, SELENOP, SELENOW, SEM1, SEPTIN4, SERF2, SERPINF1, SERPING1, SFN, SGCA, SHISA5, SLC2A3, SLIRP, SLIT3, SMARCB1, SMOC2, SORT1, SP100, SPARC, SPARCL1, SRSF5, STAT1, SULF1, SUSD2, SYNGR2, TAGLN, TFG, TGFB1I1, TIMP1, TIMP2, TIMP3, TMA7, TMEM120A, TMEM160, TNFRSF1A, TOMM7, TSC22D1, TSLIG3C, TSPAN3, TYMP, UBE2L6, UFSP2, UQCR10, UQCRFS1, VPS13C, VTI1B, WASHC1, WDR1, WFDC1, XAF1, XBP1, YBX1, ZBTB16, ZNF331

Column: 12943_2021_1419_MOESM18_ESM.xlsx-C9_KC-1-Unnamed_0; 12943_2021_1419_MOESM18_ESM.xlsx-C9_KC-1-Gene
Caption: (Fig. S6A-B, Table S16). Despite complete clinical clearance, general decreases in inflammatory mediators (Tables S**17**)  Additional file 18: Table S17
Genes (175): ABI3BP, ABL2, ACTB, ACTG1, ALDH2, ALDH3A2, ALDOA, APOE, APRT, AQP3, ARPC2, ATP5F1C, ATP5MC2, BRD2, BTF3, C1S, CAB39L, CALML3, CBR1, CCL27, CCND1, CCT2, CD52, CD9, CEP126, CNBP, COL12A1, COL14A1, COMMD6, COX4I1, COX6A1, CSNK2B, CSTA, CXADR, CXCL14, DAB2, DAPL1, DBI, DEGS1, DMKN, DNAJB1, DNM1, DSC1, DSC3, DSG1, DSP, EEF1A1, EEF1B2, EEF1D, EEF1G, EEF2, EIF3H, EIF3K, ENSA, EPHB6, ERGIC3, FAU, FBN1, FGFBP1, FSTL1, FXYD3, GAPDH, GSTP1, H3-3B, HINT1, HOPX, HSP90AA1, HSP90AB1, HSPA1A, HSPA1B, HSPA8, HSPB1, HSPE1, ID2, ID3, IFI44L, IL18, IL32, IMPDH2, ISG15, JUN, JUP, KLF10, KLF5, KRT1, KRT10, KRT14, KRT2, KRT5, KRTDAP, LAD1, LDAF1, LGALS3, LGALS7, LGALS7B, LY6D, LYPD3, MIF, MT1X, MX2, MYC, NACA, NCOR2, NINJ1, NME2, NSG1, PABPC1, PDK4, PERP, PHB2, PKP1, PLAGL1, PLK2, PLP2, POLR2L, PPDPF, PPIA, PRDX1, PRDX2, PRDX5, PRXL2A, PSMB3, PTGES3, PTMA, PTPRC, PYCARD, RACK1, RAN, RNF213, S100A11, S100A14, S100A16, S100A2, S100A7, S100A8, S100A9, SAT1, SBSN, SEC61B, SELENOW, SERPINB5, SFN, SLC25A3, SLC25A5, SLC25A6, SMDT1, SNRPD2, SON, SPCS1, SPINT2, SRGN, STAT2, SUMO2, SYNE1, TACC1, TAGLN2, TBC1D10C, TCIRG1, TFAP2A, THBS2, TMEM45A, TOMM7, TPI1, TPT1, TRIM29, TSC22D3, TSPO, TUBA1C, TXN, UBA52, UBB, UBC, XAF1, YWHAZ, ZFP36L1

Column: 12943_2021_1419_MOESM18_ESM.xlsx-C10_KC-2-Unnamed_0; 12943_2021_1419_MOESM18_ESM.xlsx-C10_KC-2-Gene
Caption: (Fig. S6A-B, Table S16). Despite complete clinical clearance, general decreases in inflammatory mediators (Tables S**17**)  Additional file 18: Table S17
Genes (349): AKR1B10, ALDH3A2, ANAPC11, ANXA2, AP1S1, APC, APOE, APOL6, AREG, ARHGDIA, ARID4A, ARL2, ARL6IP1, ATP1A1, ATP5F1B, ATP5F1E, ATP5ME, ATP5MJ, ATP5MK, ATP6V0C, BBLN, BEX3, BLMH, BNIPL, BST2, BTG1, BTG2, C12orf75, C1QBP, C1R, CALML3, CALML5, CARHSP1, CBR1, CCND1, CCNL1, CD47, CD55, CDC42EP1, CDH3, CDHR1, CDKN1A, CHCHD10, CHD4, CHP2, CIRBP, CITED2, CLDN1, CLDN4, CLEC2A, CLIC3, COX6C, COX7B, COX7C, COXFA4L2, CRIP1, CRIP2, CRYAB, CSNK2B, CST3, CSTA, CTNNBIP1, CTSC, CUTA, CXCL14, CYC1, CYP3A5, DAPL1, DDIT4, DDX1, DDX21, DDX60, DEGS1, DEGS2, DGUOK, DMKN, DNAJA1, DNAJB1, DSC1, DSC2, DSG1, DSG3, DSP, DUSP1, DYNLL1, EEF1B2, EEF1G, EFNA1, EHF, EID1, EIF4A2, EIF4EBP1, ELOVL4, EML4, ENAH, ENO1, EPHB6, EPSTI1, ERP29, F11R, FABP5, FAM25A, FBXW7, FOS, FRYL, FUS, GADD45B, GADD45G, GADD45GIP1, GAN, GAPDH, GATA3, GJA1, GJB2, GNAI1, GOLGA4, GPBP1, GPNMB, GPR15LG, GSTP1, H2AC19, H2AZ1, H2BC12, HADHA, HERC6, HERPUD1, HEXIM1, HLA-B, HOOK2, HOPX, HSP90AA1, HSP90AB1, HSPA1A, HSPA1B, HSPA2, HSPA5, HSPB1, HSPB8, HSPH1, ID2, ID3, ID4, IFI16, IFI27, IFI35, IFI44, IFI44L, IFI6, IFIT1, IFIT3, IFITM1, IFITM3, IFRD1, IGFBP3, IGSF8, IRF6, IRF7, ISG15, ITM2A, JUN, KLC3, KLF5, KLK1, KLK11, KMT2E, KRT1, KRT10, KRT14, KRT15, KRT16, KRT17, KRT2, KRT5, KRT6A, KRT6B, KRT6C, KYNU, LAMTOR4, LANCL1, LAP3, LAPTM4A, LARP4, LDAF1, LDHA, LGALS3, LGALS3BP, LONRF1, LRRFIP1, LSP1, LY6E, LY6G6C, LYPD3, MAFB, MCUB, MDFI, MGST2, MICOS10, MPHOSPH6, MRPS24, MT1E, MT2A, MT4, MX1, MYLIP, NAGK, NAV1, NBPF26, NDUFA1, NDUFA11, NDUFA13, NDUFB1, NDUFC2, NECTIN4, NEDD8, NFE2L2, NINJ1, NLRP1, NME2, NMU, NPC2, NR4A1, NSG1, NUPR1, OAS1, OAS2, OAS3, PALMD, PARP9, PCF11, PDZK1IP1, PEBP1, PERP, PES1, PFDN5, PFN1, PHGDH, PIK3C2G, PKM, PKP3, PLSCR1, PMP22, PNRC1, POLH, POLR2L, PPDPF, PPP1R10, PRELID1, PSENEN, PSMA1, PSMA2, PSME1, PSME2, PTGS1, PTMA, PTPN13, PTPRZ1, PYCARD, PYGL, R3HDM4, RAB25, RAB31, RACK1, RBM25, RCAN1, RDH12, RGS16, RNASEK, RNF19A, RORA, RSAD2, RSRP1, S100A10, S100A11, S100A2, S100A6, S100A7, S100A7A, S100A8, S100A9, SBSN, SCEL, SERPINB1, SERPINB13, SERPINB3, SERPINB4, SFN, SH3YL1, SLC1A5, SLC25A6, SLC2A1, SLC38A2, SLC39A6, SLIRP, SLURP1, SLURP2, SMAD5, SMDT1, SNRPG, SOD1, SOD2, SOX4, SPINK5, SPRR2A, SPRR2E, SPSB3, SRGAP2B, SRSF11, SUB1, SYT8, TAF4B, TAF7, TECR, TERF2IP, TGM3, THEM5, TMA7, TMBIM4, TMEM14B, TMEM14C, TMEM45A, TMEM59, TMSB10, TNFAIP3, TOMM40, TPI1, TPT1, TSPO, TTC3, TUBA1A, TUBB6, TUFT1, TXNDC17, TXNIP, TYMP, UBB, UBC, UBE2L6, UBR4, UBXN4, UQCRC1, UQCRFS1, VPS36, VSIG10L2, VSNL1, WSB1, XAF1, XPC, YBX1, ZFP36L1

Column: 12943_2021_1419_MOESM18_ESM.xlsx-C11_KC-3-Unnamed_0; 12943_2021_1419_MOESM18_ESM.xlsx-C11_KC-3-Gene
Caption: (Fig. S6A-B, Table S16). Despite complete clinical clearance, general decreases in inflammatory mediators (Tables S**17**)  Additional file 18: Table S17
Genes (170): ADRB2, ALDH3A1, ANXA2, ARL6IP1, ATF3, ATP5F1E, ATP5ME, ATP5MK, BDP1, BRD2, C12orf75, C1QBP, C1R, C1S, CA2, CACNB4, CALD1, CALML3, CBR1, CCN1, CCND2, CDKN1A, CLDN1, COL17A1, CRIP1, CRYAB, CSNK2B, CST3, DDIT4, DDX5, DMKN, DNAJA1, DNAJB1, DSC3, DSG1, DSP, DST, DUSP1, EEF1B2, EEF1G, EEF2, EPSTI1, EZR, F11R, FOS, FRMD4A, FTH1, FUS, GADD45B, GADD45GIP1, GEM, GJB2, GOLGB1, GPBP1, GPNMB, GPX2, GRN, HERC6, HIGD1A, HNRNPA2B1, HSP90AA1, HSP90AB1, HSPA1A, HSPA1B, HSPA2, HSPA5, HSPA8, HSPB1, HSPD1, HSPH1, ID3, IER2, IER3, IFI27, IFI35, IFI44, IFI44L, IFI6, IFIT1, IFIT3, IFITM1, IFITM3, IFRD1, IGFBP3, IRF7, ISG15, ITM2A, JUN, JUNB, KITLG, KLF5, KMT2E, KRT1, KRT10, KRT15, KRT16, KRT2, KRT6A, LGALS3BP, LSP1, LTF, LY6E, MT1E, MT2A, MX1, MXRA5, NAP1L1, NCBP2AS2, NINJ1, NOTCH1, NR4A1, NR4A2, NUPR1, OAS1, OAS3, PDGFA, PDPN, PDZK1IP1, PKP3, PLK2, PNRC1, POLH, POSTN, PPP1R10, PPP1R15A, PSME2, PTGER4, PTPRZ1, PYGL, RBM25, RNASEK, RSRP1, S100A10, S100A2, S100A6, S100A7, S100A8, S100A9, SERINC2, SERPINB2, SERPINB4, SLC25A5, SLC38A2, SLC39A6, SLC7A5, SLIRP, SMG1, SPINT2, SPON2, SRSF11, SYT8, TIPARP, TLE4, TMEM45A, TMSB10, TNFAIP3, TNFRSF12A, TNFSF10, TOB1, TREM2, TUBB2A, TXNDC17, TXNIP, TYMP, UBB, UBC, UBE2L6, XAF1, ZBED5, ZFP36L1
